Paper: PMC5787471
Gene lists read by software from the paper's tables and supplementary files (Rummagene). Names were converted to human gene symbols, whatever the organism studied; row order is not kept.

Column: oncotarget-09-361.nxml--Gene_Symbol
Caption: we conducted an integrated analyses of gene expression profiles obtained from 5azaC- and GA-treated H**1**  Common genes those were significantly up-regulated in response to GA and 5AzaC treatment in H1299 cells, with their respective fold-change (FC) values and P-values (P) from statistical comparisonFold ChangeHSPA1BHSPA1AFBXL5FAM111BACAT2HSPE1CSRP2CCNE2FGFR1OPUBE2TCDCA2CA2BUB1EMP2TGFBIPIN4POP1SGK3GLACHORDC1HSPH1PGM3AP1S3ERCC6LTNFRSF10DCDKN1AANLNPPP4R4ALYREFFABP5ID2SAMHD1TPTEDHCR24TTF2KATNAL1LYARCCNB2POLE2KIF20BPPP2R1BHMGCS1DLGAP5PSMA5SPC25LRRC6POLHKNSTRNRFC3KIF20AFAM98ATUBGCP4SEMA6ALMO7INSIG1FAM122BIFNAR2FHL2HSPB11PCNAFAM102BSOGA1CDC25ALMNB1GLDCCCNB1HJURPTRMUTPM1CCND3CD83TSPAN13
Genes (72): ACAT2, ALYREF, ANLN, AP1S3, BUB1, CA2, CCNB1, CCNB2, CCND3, CCNE2, CD83, CDC25A, CDCA2, CDKN1A, CEP43, CHORDC1, CSRP2, DHCR24, DLGAP5, DNAAF11, EEIG2, EMP2, ERCC6L, FABP5, FAM111B, FBXL5, FHL2, GLA, GLDC, HJURP, HMGCS1, HSPA1A, HSPA1B, HSPE1, HSPH1, ID2, IFNAR2, IFT25, INSIG1, KATNAL1, KIF20A, KIF20B, KNSTRN, LMNB1, LMO7, LYAR, MTCL2, PABIR2, PCNA, PGM3, PIN4, POLE2, POLH, POP1, PPP2R1B, PPP4R4, PSMA5, RFC3, SAMHD1, SEMA6A, SGK3, SPC25, TGFBI, TNFRSF10D, TPM1, TPTE, TRMU, TSLIG3A, TSPAN13, TTF2, TUBGCP4, UBE2T
